Paper: PMC6071992
Gene lists read by software from the paper's tables and supplementary files (Rummagene). Names were converted to human gene symbols, whatever the organism studied; row order is not kept.

Column: pone.0200964.s006.xlsx-Sheet1-Unnamed_1
Caption: IP-MS analyses we did but not in the control which lacked exogenous TBX18 expression (**S2 Table**)  Mass spectrometry analysis identifies proteins copurified with TBX18 from 293 cells.List of 143 proteins detected by mass spectrometry in extracts of proteins copurified with TBX18 in 293 cells. Shown are Uniprot accession code (first row), the protein symbol (second row) and the protein name (third row). Color code identifies the three major protein clusters identified: transcription factors of the homeobox family (grey), transcriptional cofactors (green) and centrosomal proteins (yellow).(XLSX)  Click here for additional data file
Genes (127): ABHD16A, ADAD2, ADGRB1, ANKRD42, ARHGEF11, ATP9B, B9D2, BASP1, BLVRA, CASP14, CBFB, CCDC110, CCDC39, CDH2, CDK5, CDK5RAP2, CENPE, CEP170, CEP89, CHCHD3, CHD7, DCAF8, DCD, DSG1, DUX1, DUX3, DUX4, DUX5, EEF1A1, EEF1A2, ELMO3, ETFDH, ETNK1, EVX1, EVX2, FAM184B, FBLN7, FLG2, GAR1, GFAP, GFM2, GMDS, GSC, H2AC11, H2AC12, H2AC15, H2AC20, H2AC25, H2AC4, H2AC6, H2AJ, H2AX, H2AZ1, H2AZ2, HAUS8, HCAR1, HMBS, HRNR, HSPA2, IKZF2, INTS3, KPRP, KRT3, KRT72, KRT73, KRT74, LAMB2, M1AP, MACF1, MAP3K6, MAP9, MDN1, MFN2, MICAL3, MYH13, NCOA5, NDUFS8, NES, NGDN, NUDCD1, OBSCN, OCEL1, PAIP1, PARP3, PAX1, PBX4, PCM1, PCMTD2, PIK3C3, PIK3CG, PLEKHA6, PNMA8A, POTEE, POTEF, PRRX2, PSMD8, RCOR3, SBNO2, SBSN, SCG3, SCGB2B2, SDHB, SFN, SHANK3, SLC30A8, SPINT3, STAMBPL1, STYK1, SUGP2, SUV39H2, SYBU, TALDO1, TASOR, TEDC1, TIGD5, TOR4A, TPX2, UBR4, UNC13A, WDR45, XIAP, YWHAZ, ZNF586, ZNF619, ZNF804B, ZNF836, ZRSR2
